Paper: PMC8782462
Gene lists read by software from the paper's tables and supplementary files (Rummagene). Names were converted to human gene symbols, whatever the organism studied; row order is not kept.

Column: pcbi.1009762.s008.xlsx-Fig_1B-Unnamed_2
Caption: manuscript is included in S1 Table. Source data for figures can be found in **S2 Table**  Source data for figures.(XLSX)  Click here for additional data file
Genes (110): ABCC1, ADA, ADGRB1, AIFM2, ANTXR1, APAF1, ARID3A, ASCC3, ATF3, BAK1, BAX, BBC3, BCL2L1, BDKRB2, BID, BNIP3L, BTG1, BTG2, CABLES1, CASP3, CASP6, CAV1, CCNA1, CCNA2, CCNG1, CCNG2, CCNK, CD82, CDKN1A, CDKN1B, CHMP4C, COL18A1, CTSD, CX3CL1, CYP24A1, DDB1, DDB2, DDIT4, DKK1, DUSP1, E2F7, EEF1A1, EI24, EPHA2, FANCC, FAS, FDXR, FOS, FRMD5, GADD45G, GDF15, GPNMB, GSTP1, HIPK2, HNRNPUL1, HTT, IGFBP3, ING1, IRF5, JAK2, LIF, LIG1, LITAF, MAPK8, MDM2, MKI67, MRPL27, NDRG1, NINJ1, OGG1, PCBP4, PCNA, PLAGL1, PLK2, PMAIP1, PML, PMS2, POLD1, PPM1D, PPM1J, PRKAB1, PRODH, PTPN13, PYCARD, RABGGTA, RAD51, RCHY1, RELA, RPS27L, RRM1, RRM2B, SERPINE1, SERTAD1, SESN1, SIAH1, SIVA1, STEAP3, SYK, TCEAL1, TGFB1, THBS1, TNFRSF10A, TNFRSF10B, TP53INP1, TRIAP1, TRIM22, TSC2, UBE2L3, VDR, XPC

Column: pcbi.1009762.s008.xlsx-Fig_4B-Unnamed_1
Caption: manuscript is included in S1 Table. Source data for figures can be found in **S2 Table**  Source data for figures.(XLSX)  Click here for additional data file
Genes (81): ATF2, ATF4, ATF6, BACH1, BMAL1, CEBPA, CEBPB, CREB1, CTCF, E2F1, E2F2, E2F3, EGR1, ELK1, EPAS1, ERG, ESR1, ESR2, ETS1, ETS2, ETV4, FLI1, FOS, FOSL2, FOXA2, FOXM1, FOXO1, FOXO3, GATA2, GATA3, HIF1A, HNF1A, HNF4A, HSF1, IRF1, IRF9, JUN, KLF4, LEF1, MYB, MYC, MYCN, NFATC2, NFE2L2, NFIC, NFKB1, NFKB2, NFYA, NR3C1, NR5A1, PAX6, POU2F1, PPARA, RARA, REL, RELA, RELB, RUNX1, RUNX3, SMAD3, SMAD4, SP1, SP3, SREBF1, SREBF2, SRF, STAT1, STAT2, STAT3, STAT5A, STAT6, TAL1, TCF3, TCF7L2, TFAP2A, TFAP2C, TP53, USF1, VDR, WT1, YY1
